Paper: PMC12344563
Source: Rummagene, which extracts columns of genes from supplementary tables. Genes are given as human symbols even where the study used another organism, and not in the table's order.

Column: v1.xml-Table_3-Gene
Genes (12): NPTX2, KRT19, HYAL2, BMP1, SFRP1, DPP6, CDO1, SPARC, CADM1, MUC4, KDM4D, KRAS
